Paper: PMC6062609
Source: Rummagene, which extracts columns of genes from supplementary tables. Genes are given as human symbols even where the study used another organism, and not in the table's order.

Column: 41598_2018_28737_MOESM2_ESM.xlsx-Cluster_1-Unnamed_1
Caption: other nodes, or co-expression, determines its spatial location on the network graph. The networked 2**1**  Table 1
Genes (424): SOAT1, GRK6, PLAC8, BRPF1, MAP3K6, RAF1, SIDT2, RTCB, MYO1G, SERP1, CLEC4D, TLR8, BST1, PTPRC, WBP1L, EXT1, KLHL2, G0S2, MAPKAPK2, PICALM, FGL2, IL1R1, SERPINB10, CMIP, TRIM25, RLF, SLC39A14, ACKR1, ITGAL, RARA, RNF149, PLSCR1, CD300LD, VIM, IL15RA, ST3GAL4, NUAK2, CCDC86, ATP8B4, MSR1, LRRC59, RAC2, HDC, TM6SF1, TPD52, LRRFIP1, SNX1, CEBPB, CDC42EP3, CSF2RB, S100A10, ERGIC1, BECN1, RNF4, SVIL, IFI30, PANX1, GALNT15, ADAM19, LTF, LGALS3, WDR26, CDK6, LRG1, JAML, GAK, MMS19, FBXL5, TREM1, TUBB6, CD300LB, AK2, JAK1, PFKFB3, TBC1D2B, VCAN, OSMR, PLAUR, RAB4B, VARS1, CDKN2D, PILRA, DNAJC13, RUNX3, ZC3HAV1, ATF4, ACTR3, ESYT1, LRRC8A, APOBEC3B, RIPK1, DDX27, EHD1, MACROH2A1, IL18RAP, CDKN1A, PSMD3, STX11, KIF3B, CYTIP, SEMA6B, LYN, BCL2L1, FCGR2A, SNX8, DHRS9, IL1R2, OSBPL9, SPP1, DPEP2, CD244, EIF4EBP1, SLC25A30, TGM1, MMP8, MCUB, PHF8, AP2A2, RMP64, SAMHD1, PIK3R5, F10, FLOT1, PLET1, NSF, GDA, UVRAG, DGKA, CLEC4E, PUS7, FCGR2B, LMNB1, TNIP2, KRT80, NDEL1, PNPLA2, CERS6, RASGRP4, PTGER4, FAS, CFP, FXYD5, PYGL, OSGIN2, FPR1, HMOX1, EIF6, TMEM252, RAB32, CD38, KRI1, OGFRL1, PTPN12, PPP1R15B, NAPSA, MED15, FEM1C, ELL2, ZBTB16, NCKIPSD, MAFK, RELT, PPP4R1, STAT2, UGCG, PTGS2, GCNT2, CYB5R4, MSRB1, XPO6, GNL3, CHD7, PIK3CB, CXCL2, GPR35, EMILIN2, RBM47, MXD1, TGFBI, STK17B, DCLRE1B, GPR132, ADAM8, IRAK3, ADSS1, SMIM3, DHX38, S100A6, STEAP4, GLIPR2, SLC25A28, EIF4A1, DEF6, SLC43A2, RAB27A, CPEB2, POR, ANXA2, PSTPIP2, ACVR1B, C19orf38, IRAK2, S100A4, BATF, GPX1, CAPN1, SYNJ1, PTK2B, STAT3, SH3PXD2B, LMBR1L, IL2RG, ATP8B2, STK24, ARID5A, APOBEC1, ARNT, MS4A4A, CEPT1, CYBB, ZC3H12D, SELP, PPP1R12C, GSTO1, C3, PAK1IP1, HIF3A, DEDD2, ATXN7L1, CD300LF, PLA2G7, ITGB7, MAP4K1, ERO1B, TBC1D14, SLPI, SDC4, LILRB4, THBS1, CNDP2, NOC4L, IFITM2, PAF1, IPCEF1, CORO1C, MSN, FGR, ARHGAP26, ETS2, IFITM3, MAP3K1, ANTXR2, SLC2A6, DDI2, PSTPIP1, MPP1, TMEM154, TNFAIP2, ANXA1, MMP9, MMP19, ELL, KDM6B, SNX10, IFI16, H2AJ, PLBD1, CXCR2, TLR7, B4GALT5, HERC4, PELI2, ATF6, DNAJC5, ABR, MMP25, GPR65, ADAM9, MAP2K3, TMED2, GPX3, SESN2, DUSP5, ATG7, LSP1, USP36, RIPK3, ITGA4, AATF, PSEN1, TRIM11, SELL, CHI3L1, STAP1, APOC2, SLC1A5, B4GALT1, TARM1, OSM, MCEMP1, SLC10A6, MCL1, HIPK1, SLX4, RIPOR2, EPS8, DDIT4, HPSE, PGLYRP1, FPR2, ZBTB39, NUP98, MVP, TOLLIP, LRRC8D, WIPF1, PIM3, B4GALNT1, GLRX, ZPR1, DUSP16, CD44, IST1, DRAM2, RASSF4, RCAN1, CHKA, CREB3L2, PLEK, PLIN2, SORT1, SOAT2, NHERF1, SLC2A3, NUFIP1, S100A11, TESK2, TMEM268, GSR, MAN2A1, S100A8, F13A1, SBNO2, TAF5, CNR2, SEMA4A, CXCR4, DENND4A, NABP1, ASXL1, TXNRD1, RBPJ, OSBPL11, FOSL2, GAN, ZC3H12A, CH25H, PLP2, CD14, TRAPPC10, OAS3, SPRYD3, YPEL5, PSAT1, ABL2, PEDS1, IGSF6, LCN2, RAB7B, NFE2L2, TFEC, RHBDF2, APAF1, GPD1, SLC49A4, TRAM2, KLF6, NFIL3, CD177, DNAJC14, S100A9, SLC16A3, PIM1, DGAT1, TAF1D, RNF169, ARG2, MAPKAPK3, XDH, PRAM1, HCAR2, FOXN2, SLC38A12, TAGLN2, ARHGAP15, MCMBP, KCTD5, MAP3K8, ETV6, VAV3, SORL1, SELE, TREML2, DGAT2, ERN1, ZYX, MS4A6A, USP38, ST3GAL1, PREB, AHR, UCK2, SLA, HP, MKNK2, SDCBP, DNA2, CCR1, SOCS2, ALKBH1, CEBPD, EIF1AX, MOB3A, SELENON

Column: 41598_2018_28737_MOESM2_ESM.xlsx-Cluster_2-Unnamed_1; 41598_2018_28737_MOESM5_ESM.xlsx-Clus2_hubness_vs_IPA_regulators-Suppl_Table_4_Cluster_2_hubness_vs_IPA_regulators
Caption: other nodes, or co-expression, determines its spatial location on the network graph. The networked 2**1**  Table 1
Genes (374): TRIB1, WNK1, TRRAP, PRKCB, JADE2, TRPC4AP, BAG3, CCDC134, POLDIP3, ARRB2, RNF38, HEATR5A, LPIN2, N4BP1, SLC43A1, FASTKD4, ACTR1A, CAMTA2, SF3B3, PELP1, RETREG3, NHLRC2, MTA2, PIEZO1, MAU2, TSC22D3, MYC, DUSP11, NRROS, PIK3R6, NEURL4, CIC, ARRDC4, TMEM106A, PCID2, SETD1A, GGA3, FOS, PXN, CARD9, PPP1R3D, FES, E2F4, LTBR, MED12, MAST3, PIGO, SHC1, ELMO2, ARFRP1, RAB35, CABLES2, FLII, PLOD1, TPCN2, CSF2RA, SERPINE1, ELF4, STRN4, ARHGDIA, INPP4A, PLK3, TCF7L2, NOTCH1, PLEKHM1, EIF4H, SLC27A4, ZDHHC7, TARS2, PIK3R1, KLHL18, CARM1, INPP5D, UBE2G2, BSDC1, PTBP1, PLAGL2, MTF1, PLCG2, ALPK1, TRIM28, NSUN5, GRAMD1A, FZR1, RPAIN, ZMYM6, DPP9, ABCF1, HTT, KLF13, PITPNA, ARHGEF1, STAB1, LRRK1, GPATCH3, OSTF1, TOR2A, CLK3, JDP2, LIPE, RNF25, POLR3D, CRAMP1, GPT2, NFATC1, ZFP36L1, FHL3, PKN1, TRAFD1, ADAR, BANP, STAT5B, SENP3, DCAF12, JAK3, CDK2AP2, SNX18, TNFRSF1A, CITED2, PHRF1, AFF1, FBLIM1, ARHGEF2, PUM1, MAPK8IP3, IRF2BPL, NDST2, ATP6V0D1, GUSB, RASSF5, SH3BP1, CCND3, ZCCHC2, ZFPL1, KLF3, TRMT61A, IRF2BP2, MIDN, MYO9B, NAPA, AP3B1, RNF19B, DUSP1, PGS1, KHSRP, DPM2, ARHGAP30, TNPO2, SLC61A1, HINFP, MICALL1, SLC15A4, PPP2R5B, TSC22D4, RXRB, SMG9, MLPH, ANAPC16, DCLRE1C, RREB1, EED, ST14, DXO, SECISBP2, FBXO42, FIZ1, FKBP5, VGLL4, AP3D1, MYO1C, CSNK1D, LYPLA2, AGO2, R3HDM4, GON4L, SH2B3, ZNF740, AKNA, IRF5, TAF10, RAB43, MKNK1, MGAT5, PTEN, BRAT1, MRPS18B, NOC2L, LYVE1, CDK20, FAM217B, AP5B1, TBC1D22A, MARK2, ALOX5AP, SLCO4A1, RNF145, DUS1L, SH3BP2, KAT7, ATG4D, P4HB, PIK3AP1, UPF1, HLX, MAP3K3, RIN3, MTR, CDK9, DEPDC5, ELAVL1, LEMD2, LRP5, ARPC1B, NLRX1, B4GALT3, KLF2, FOXK1, SLC36A1, SSH2, NFATC2, SIPA1, YPEL3, CCT2, PAG1, GPR146, USP4, DHX8, PGD, IER2, RASSF2, PPM1H, AMPD3, VAV1, UBR4, ZNRF1, SUN2, HERPUD1, EHMT2, NT5C, PRKCD, TLE3, ENTR1, TOB2, NDST1, AP1B1, PER1, HEATR1, PADI2, CDC42SE1, SIPA1L2, SH3PXD2A, CENATAC, MAPK14, EPS15L1, TFIP11, SYVN1, PACS2, RUNX1, SPINT1, C5AR1, TRPV2, ARID1B, TAOK3, UCP2, LIFR, SPNS2, DOK3, STAT6, MYBBP1A, DNM2, SOCS3, UTP25, RASA3, FAM110A, SBF1, NUP188, SLC35E1, MVB12B, STK11, SLC12A6, DHX16, YWHAG, CAMKK1, RPS17, CPSF1, THEMIS2, GTPBP2, GRK2, CHERP, TATDN2, SRSF4, BCL6, IL17RA, XBP1, HHAT, CASC3, RIN2, RFX1, RNPEPL1, NEDD4L, INO80E, DPF2, TYSND1, ZSWIM4, CMKLR1, PPP1R3B, MLXIP, ITGB2, DTX2, ATP8A1, VRK3, DDX21, PTPRJ, PRPSAP1, TRAF2, REEP4, STK40, RXRA, TAGAP, DHX9, NOTCH4, CSRNP1, ABTB1, PUS7L, PTPN1, HMGCL, ANKRD13A, UCKL1, DUS3L, FNDC3B, TBC1D10B, SPHK2, IRF2, WDFY3, CAMKK2, YRDC, NCF2, SEC24C, ADPGK, POLG, PLD2, RABL6, PIK3CD, MYD88, TNFRSF1B, IRAK4, MON2, NRP2, DUSP6, NUP133, ARHGAP39, HMGXB3, SMYD5, IKBKB, DHDDS, CIAO3, SLC13A3, SYK, ADRB1, IL10RA, PPP1R21, TMCC3, LFNG, MED13L, GMPPB, FERMT3, EFHD2, ARHGAP45, SPRY1, FAM168A, RPL12, BCL3, DDX54, NEU1

Column: 41598_2018_28737_MOESM2_ESM.xlsx-Cluster_3-Unnamed_1
Caption: other nodes, or co-expression, determines its spatial location on the network graph. The networked 2**1**  Table 1
Genes (75): OGN, ECM2, FAM217A, BRWD3, TARS3, NUDCD1, ARHGAP18, PABIR2, RAPGEF4, CDH18, EFCAB12, CGNL1, SMC6, IKBIP, ODF2L, JAKMIP2, CCDC81, VEGFA, AGL, CCDC47, STRBP, KIF3A, SOBP, GCC2, EPB41L4A, RASSF9, CLSTN3, SLC16A4, DGKI, FYCO1, CSGALNACT1, TRIQK, LRRCC1, GRB14, SPAG16, PDE9A, TTC8, PPA2, PLAAT1, TEX9, BICD1, TMX3, CSRP2, F8, IZUMO4, ATP11C, CEP162, PIR, ENTREP1, CDC50A, KIZ, SMPDL3A, DYNLT3, XRCC4, ZC3H14, SMIM8, CCSER1, SCAPER, CEP290, H2BC13, CNTLN, CAPS2, SBSPON, DMPK, CEP112, GGH, EFNA5, PRKCQ, PDGFD, CADM2, RPP40, RHPN2, PIK3R3, MSH3, SORBS2

Column: 41598_2018_28737_MOESM2_ESM.xlsx-Cluster_4-Unnamed_1
Caption: other nodes, or co-expression, determines its spatial location on the network graph. The networked 2**1**  Table 1
Genes (67): ENGASE, BDKRB2, LRTM1, TMEM74B, PHC2, TPM3, NIBAN3, FNDC5, ZBTB5, CEBPG, SRPK3, DIP2B, KCNG1, NFXL1, TMPRSS4, ZGPAT, SMAD7, COL7A1, TRIM47, CCDC182, KIF13A, JUND, ACHE, ZBTB9, RBM20, PER3, ADRB2, TIAL1, CEBPA, FOSB, KRTAP10-7, CRACR2B, FITM1, CDK5R1, PER2, SLC25A34, PLA2G4B, AMZ1, ENC1, RNF135, TBC1D16, PRR18, IRF8, ATF3, COL6A3, STARD9, SPATA21, ASB10, SLC45A1, E2F1, ANKRD13D, AMT, EGR3, KIF26B, DNMT3A, MYO18A, FKBP4, FAM131A, SS18, STX2, HNRNPH3, IRF2BP1, PLCL2, SETD3, LLGL1, ZBTB8B, BCL2L12

Column: 41598_2018_28737_MOESM5_ESM.xlsx-Cluster_1_IPA_upstream_regs-Suppl_Table_4_Cluster_1_IPA_upsteam_regulators
Caption: Full annotation of nodes within clusters 1 and 2 is provided in Supplemental Table **4**  Table 4
Genes (957): KLF2, DTX1, RORC, CASP1, EHD4, PDCD4, OVGP1, THBS4, TNNI3, CD164, CBFA2T3, TLR7, CSF3, TBL1XR1, PRDM1, PLIN5, ATF2, GFAP, GPAT3, TFAP2C, ARNT2, SART1, SRPK1, MYB, WDR5, PTPA, RET, HAS2, PTGS1, G6PC3, FGF19, JUND, SREBF1, TMBIM1, TXNDC5, ELANE, COP1, TEK, PADI2, TRAPPC9, ZHX2, MAPK14, SNCA, LPAR1, TP53, SQSTM1, MTOR, SPHK1, EPHA2, IRF7, SOAT1, TNFRSF25, STAMBP, NKX2-3, CFI, ACKR1, EEFSEC, BSCL2, FBXO32, TNFRSF18, BACH2, MAPK9, VEGFC, CD160, CXCL12, PTAFR, ANKRD17, CD70, GPC1, CLEC11A, THRA, WWC1, FGF7, XRCC5, APC, ZMYND10, CXCR2, TCF7, F2R, NQO2, MDM4, PLCE1, TAGLN, IER3, TGFA, IL23A, ICAM1, ABCC1, CDKL2, HDAC1, LOXL2, SOCS6, YAP1, CDKN1B, SCGB1A1, BPIFA1, RETNLB, SPHK2, AIRE, C5AR1, BCL2L1, IL15RA, MMP2, CIDEA, GHRL, CD14, STAT4, NKX2-1, GPI, PDGFRB, CAMP, BCOR, NECTIN3, NR1H3, FOXP3, STIM1, TRAF2, KLK5, FAS, MMP10, TRPV2, MMP12, AKT1, PPARD, KDR, IL13, PTH, GNB2, CHEK2, TBX5, IL10, PLA2G6, IL18, PPARA, HOMER3, ZNF382, SH3GLB1, TRPV4, INS, DMD, DNAJB6, CIDEC, FZD5, CSF2, C5, OPRM1, IBSP, THPO, AGO3, SRD5A1, NR1H2, TCIRG1, PPM1D, NCR2, KRT17, TIAM2, IL24, STAT3, ZBTB33, TAT, SRD5A2, PRAME, TAS1R3, CBFB, ABCA4, TBX21, CASP3, SP3, TANK, S1PR2, IFNG, ITK, THRB, LGR5, KL, SAP18, ETV4, TMOD1, TWIST2, RBM3, XIAP, RAB27A, CASP8, IL17RC, GNA12, BTNL2, NKX3-1, ATF6, TNFRSF1A, FCGR2A, MAP3K14, ETS1, THSD4, HIF3A, IL17A, PAX5, VTN, HGF, MAPK7, CCR5, RSF1, SRA1, LRP1, ITGB2, RORA, KITLG, EBF1, MET, SIGIRR, IL12B, VIP, PDGFB, CBR1, CEBPB, TSC2, TNFRSF9, HDC, VDR, EIF2AK3, PRKCE, EIF4EBP2, IFNA2, PRDX1, SCUBE3, ITGB3, HIVEP3, INPP5D, GDF2, PTPRC, TNFSF13B, CYP1A2, CDH1, HMGN1, PDX1, PPP3CA, PTPRT, TGM2, NRG1, TAF4, BTG3, CD5, PRKAA2, ACTL6A, SLC2A12, PRL, APOA4, IL4, COL4A2, INHBA, SLC25A4, ALDH1L1, PPP1R3A, VPS26B, AGT, LCK, CCN1, MFAP2, F2, ACKR2, PIN1, EIF4A3, AREG, PKM, S100A4, IRF4, BDKRB2, PRKN, TIMP1, ADIPOQ, AGER, CCL3, HOXA9, MAVS, CYP1B1, CXCL8, HTT, S100A10, IFNLR1, SATB1, JAK2, GAPDH, DSC2, ERBB3, ATP5F1A, IGL, IL33, NFKBIA, PTPRE, RXRA, CST5, PPARGC1A, ESR2, CCNQ, HNF4A, TNFRSF1B, VRK2, NFKB1, CXCL10, TICAM1, AHR, SYVN1, HMOX1, CD28, TGFB2, F2RL1, KDM6B, TLN1, MEOX2, STXBP1, TNFRSF11B, MRTFA, HOOK3, JAG2, LEP, DDIT3, MAP3K1, STMN4, IL27, SELP, HSD11B1, ZNF106, IRF5, SMARCB1, EGR1, NOG, AGO4, IL6ST, DNASE2, ZC3H14, MAPK8, COL1A1, PCYT1A, NFKB2, NLRP3, CHUK, APOE, IRAK3, NEDD9, DOCK8, WNT5A, ATP8A2, SOS2, SRF, TFCP2, SASH1, FOSL1, TLR4, CD3E, PAK6, PPRC1, TNFSF10, IRF3, MARK2, DUSP1, BANF1, APP, SMYD3, TNFSF12, CAT, IL1A, UQCRFS1, LAMA1, MBNL3, ASGR1, NBEAL2, STAT5B, PRKCQ, FGFR3, PRSS2, RGS1, NGF, ZNF184, CLOCK, PLAGL1, CAPN3, EIF3E, BMPR2, IARS1, RCAN1, LGALS3, IL6R, HNRNPAB, TNFAIP3, GPS2, NRAS, TIRAP, RBM25, ECM1, USP9X, ADAMTS5, PSMB2, RUNX1, BSG, BTC, TXK, ARNT, TRIB3, ELF4, LTBP1, CDK10, IL6, SRRM1, CDK9, NFE2L2, KLF3, RELB, CCL2, RRM2, CEBPE, ALDH1A2, ADORA2B, TNIP1, MMP9, FOS, GNA15, TNFRSF10A, REL, IBTK, PTTG1, ELK1, CLPTM1L, ANXA2, BRD2, XDH, SELENOS, TXNRD1, APOA1, CLDN6, COL7A1, ECSCR, CSF2RB, JUNB, TIMP3, MYD88, PNPLA8, EDN2, ETV1, TGFB1, IGFBP1, POSTN, RBP3, CXCR4, LASP1, IL19, SLC16A3, PLAUR, NEK2, PTPN11, ARHGDIB, PTGER2, TDO2, EIF4E, SET, HBEGF, MRTFB, JAK1, PMAIP1, ARHGAP21, LUM, BDNF, NDUFA13, PRNP, BAG3, PLG, PTGS2, KLF6, RAMP3, DNMT3A, YBX1, BRCA1, NFKBIB, ZMPSTE24, KRAS, CCL18, ORMDL3, CXCL2, CXCR3, TREM1, S100A6, LY96, ZFP36, SMAD1, CD99, DUSP2, KLF5, IL10RA, CDK8, LAMC1, SECISBP2, EIF2AK4, IL22, NOX4, FNDC5, JUN, LCN2, PLA2G2F, UPF1, ETV7, IGK, GATA1, IL5, NSD2, CREBBP, HIF1A, IRF6, REG4, LIF, NFAT5, MIF, SIGLEC7, IFNB1, YWHAQ, COMP, FGF2, ANGPT2, PTPRJ, DKK2, NPC1, IL9R, IL1RN, TNK1, PPP2R1A, EHF, TNFSF11, PROC, TNIP2, SYK, IL1R1, SHC1, CREB3, TRIB2, TAB2, CARD9, RBL2, NEUROG1, NEK6, TCL1A, TFF1, NXF1, FADD, GLI2, IFRD1, PGF, CLEC2D, OGA, CCR1, ALOX5, DGAT1, GNAI2, ZBTB16, PTGES, TRIM24, ERN1, GSK3B, ABCA1, FOXM1, ZNF140, MXD1, GPX1, MST1, ESR1, IL11, SELPLG, HMGA1, ID2, SERPINF1, RGS10, WLS, EPAS1, CELF1, SH3GLB2, BRMS1, PAF1, GTF3A, CLEC4G, EZR, RBM5, ATR, VPS33B, RARB, TAB1, HDAC3, SOD1, KEAP1, BATF, TLR2, HPSE, HDAC2, ADAMTS9, ECSIT, LRP6, PTBP1, FUT7, TP73, ZNF385B, MECP2, POU2F2, BTK, IRF1, IL17RA, MUC4, CYSLTR1, HRH1, DDR1, BAX, SOCS2, ENG, ITGA4, PECAM1, PPP2CA, ACOX1, IL12A, LIPE, RHO, AQP1, ING2, CD40, RRAS, GPD1, FOXO1, FKBP4, CX3CL1, ANGPT1, CCL11, STAT1, HOXC9, RARA, NR1I3, SSTR2, LIMA1, TREM2, POLR2A, PPM1B, ROCK2, AZGP1, GATA2, PROK1, TRAF3, DDX17, PGR, TRIM28, IFNAR1, C6, VANGL2, GNPAT, ERBB4, HOXA10, CDKN2A, RAN, ATF7, PTEN, DEF6, SLC25A13, PHLPP1, FOLR1, STXBP2, TP63, IL17C, RAF1, EDNRA, MOG, GLIS1, NCOR2, EGF, FGF1, RETN, MCM8, C9, SGPL1, NCSTN, PDE6B, PTPN6, LCP2, GADD45A, PDGFD, PDPN, NCOA3, YWHAZ, GABBR1, TBK1, EIF4B, HSP90AA1, TGIF1, CXCL17, AOC3, MAP2K1, ALG2, SERPINE2, TRADD, TCEAL7, IL2, CYP2J2, LPAR5, EPN3, RELA, AR, ATG7, TLR9, IL7, NHERF1, SFTPD, BNIP3L, SCARB1, CD40LG, BRD4, DICER1, CPEB4, MAP3K7, ADA, MYC, CD2, EPO, MERTK, ZG16B, VGLL3, NEU2, CSF3R, HIPK2, EGLN1, MAPK1, LBP, CACNA1C, CEBPA, EZH2, MTTP, ACVRL1, IGF1, REG1A, CUX1, CFD, KHDRBS1, S1PR3, SOX4, ENO1, CFB, TAC1, SOD2, CYP1A1, MAP3K8, RIPK2, STX4, TWIST1, PRR13, POLR3G, IL3, IKBKE, TFAP4, NUPR1, PRC1, CFTR, CYB5R4, ATF5, ALKBH3, NFKBIZ, GH1, ITGA5, ITGB1, IL32, PRKCD, CSF1, SAMSN1, MATK, BAG1, SMAD4, P2RY4, SYCP3, MTF1, EIF2AK2, COLQ, CRKL, RNPS1, KCNK9, RPSA, DLC1, IL15, DYSF, PIK3R1, LGALS1, MAPKAPK2, NPM1, IRF8, KLF4, PTGER4, ETS2, MYOC, PPIF, PLA2G2D, SPTLC2, SLC9A3, RUNX2, IRAK2, TGFBR2, MAP2K4, RND3, RAC2, CD44, NPC2, TYR, PODXL, FN1, GFRA1, FBXW8, ERBB2, CREB1, NOTCH1, SOCS1, PPARG, VASP, PTPN13, TFAP2A, IMPACT, FGF8, C7, GSTA1, ATF4, INSIG1, ZBTB7B, HPS1, ITGAV, STAT6, LEPR, COL18A1, PLA2G2A, SIN3A, FOXO3, S100A8, HOXC8, GATA3, SIGLEC9, TET2, ADORA2A, TJP2, BRAF, UCP1, OSM, NUMBL, ERG, TNFAIP2, HNRNPL, RUNX3, TYROBP, IL1B, ANXA1, STAT5A, WBP1, IFITM3, GNB1, TSLP, SNAI1, S100A9, LAMA5, HRG, PRKCA, CSNK2A1, NOS2, MAPK3, IGFBP7, POR, OLR1, GDF15, PIAS3, LDLR, C3, NCF4, CCL5, SRC, PTPRCAP, TNF, SPI1, ADAMTS12, SMAD3, FLT3, SEPHS1, EEF1A2, TXN, ZNF148, UACA, SOS1, AKT2, TLR3, GAST, TNFSF9, PIK3CA, STAP2, NQO1, NFATC2, PLAU, TRAF3IP2, CEBPD, E2F1, HNF1B, GBP2, CD38, EIF2S1, MTPN, VEGFA, RALA, GFI1, CCND1, VIPAS39, BTBD7, ID3, MIGA2, HRAS, NRP1, VHL, SP1, IL7R, THEM4, NEDD4, IL21, TFRC, HOXA3, SPTBN1, WNT3A, PGK1, EGFR, CTNNB1, IPO9, FGF10, WWTR1, SPIB, IKBKB, PTX3, CCR2, BIRC5, NAMPT, APOL6, BAK1, SPP1, CTSB, VCAN, EP300, GLI1, CTLA4, DNTTIP1, MAPK10, KIT, TRIM17, PIWIL2, ABHD5, IKBKG, GJA1, HLA-G, ACSL4, NFATC1, OSCAR, TNFSF14, SMARCA4, EDN1, WT1, FOXL2, PTHLH, PAX3, ZFPM1, GATA4, NR3C1

Column: 41598_2018_28737_MOESM5_ESM.xlsx-Cluster_2_IPA_upstream_regs-Suppl_Table_4_Cluster_2_IPA_upstream_regulators
Caption: Full annotation of nodes within clusters 1 and 2 is provided in Supplemental Table **4**  Table 4
Genes (444): NPS, KCNE3, ITCH, IL9R, CREBBP, TLE1, STAM2, AMD1, UBE2V1, RAB1A, MLXIP, SLC18A3, ZBTB7A, ZNF382, SETD2, APOE, HSPH1, RPS6KA4, PNPT1, DYNLRB1, E2F1, CENPX, PRL, CD40, FBXO25, PIK3R1, IKBKB, FOXC2, ABI1, CAVIN1, YY2, EDN1, KRAS, SELPLG, CAPN3, HES1, STAT5A, ZMIZ1, EBI3, DOK3, COL18A1, ACP1, PPP1R1B, LIPE, EBF1, MSGN1, NRG2, EGR3, S100B, SESN2, GSTM5, GRP, FLOT2, CSDE1, LOX, MKNK1, GNAQ, GNB2, HOXB4, EXOSC10, GTF2I, CSF2, ESR1, CSHL1, SEL1L, UPF3B, PTPRT, JAG2, TLR3, PIGG, NGF, AKIRIN2, MEF2D, PDGFRA, PTEN, BAG1, AFF4, LRRC17, SOCS2, TLR9, ACP3, IFRD1, PRKCA, HDAC3, MS4A1, AGTR1, KIT, IL4, BUD23, CREB1, SCN1B, RGS3, ACVRL1, TGFBR2, GFI1B, JUN, CXCL12, PDPK1, BCL6, LNX2, TGFB3, F7, TMEM184A, CYSLTR1, KITLG, ERBB3, HTR7, SOCS3, HOXA3, KDR, FGF1, CSF2RB, CNOT6L, AKAP13, SATB1, IL3, PRKCB, ENG, CBL, ELF1, EPHX2, PLCG1, SPP1, PTH, TNRC6B, JUP, EPO, CSK, GPS1, ZFYVE16, RGS10, STAT6, PTGER4, TNF, TP53, SPAG9, SOD2, JAK1, LIMK1, EPHB4, CDK5R1, LIMD1, KMT5A, IL5, STRA6, BRD2, GRAP, COX6A2, HSPG2, C1QA, AFF1, NKX3-1, NPFF, NOTCH1, TNFSF11, FBXO11, HIVEP2, OSTM1, FYN, NRG1, POU4F3, HIF1A, IL7, BCAS3, ELAVL1, GABRG2, SCD, ZNF366, SH2B2, IKBKG, ZMPSTE24, GFI1, ATF7, MEMO1, RPS6KA5, RELA, TNFSF13, CST3, CRY1, PGF, HRAS, STAM, CCT3, CD3E, NDUFV1, PHLPP2, NR5A2, PRDM5, AP3B1, CRTC1, FCGR2B, PELP1, HNRNPD, ETS2, MTCH2, SPI1, ID3, RPL21, SPINT2, PPP2R3A, GLIPR1, CRY2, PKD1, TMEM178A, PRCC, RANBP9, ADRB3, GPNMB, HMGN1, NEDD9, PPY, PRELID1, PGR, IL15, IL2RB, GRK2, RPL15, RBMS1, TLR2, ARHGEF11, GPR34, NUCLEOLIN, SCN7A, SUPT4H1, CXCL13, PRDM1, SLC1A2, EPGN, FOXL2, PPP2R5A, GHRHR, ZEB2, PPM1L, IL2RG, EGF, HTT, PDE3B, RBMS3, IL2, HDAC5, NPY1R, NFKB2, GNAS, AQP7, NMB, CLEC1B, IL2RA, TRIM33, RUNX1, MTA3, MED26, H1-1, ZBTB33, LGALS3, MYH9, STAT5B, RPL5, RPS20, CDX2, ZNF300, SFN, PNN, NUP107, WDTC1, GPC3, BCL3, GNA12, PLAT, USP36, DACH1, RETN, TGFB2, ATP8A2, CSF3, F3, CDH11, PRKCD, SYNJ2BP, CSF1, MAPK8IP2, DYNC1H1, CNBP, IL17A, GGA2, TH, PTPA, ARHGEF17, ELL, CCL1, FGF14, ADORA2A, GSTP1, MTPN, C5, OMG, ADM2, TIMELESS, TAX1BP3, IRAK4, CCNK, GAD1, CCR5, KMT5B, TCL1A, HAND1, CSNK1E, CAMP, CUL4B, DBH, EP300, CDK9, SMAD5, CLCF1, PRDM2, ZBTB14, HGF, KIFAP3, FBXW7, CCNT2, WASHC1, LYN, REG3A, EMILIN1, RSPO1, FOXO1, ARFRP1, NR3C1, NFKB1, IL1A, ICAM1, VEGFA, CD40LG, IPMK, SPRY2, IL10, CREM, TGFB1I1, MAPK14, TET2, HSD11B1, CDC45, RAB4A, AURKA, THPO, CTTNBP2, CTLA4, SYK, IL21, YWHAZ, GPR65, MPL, NFATC2IP, EGFR, TP63, NCOR1, RND3, ENTPD2, PTPN6, ALOX5, NME2, HLTF, PTP4A3, IGF2, RPRD1B, ING2, CDKN2A, BMX, LIF, FN1, TOR2A, CCL5, IPO9, ANKS1A, RPA2, ELK3, CSF2RA, RAC1, ILF2, TP73, TGFBR3, DGCR8, SFTPA2, RAX, IAPP, GRSF1, PPP2R5C, IRF4, RBPJ, SH3KBP1, STRAP, FOSB, IFNG, IL1B, CD28, JUNB, P4HA1, HMGA1, ASS1, FAS, STAMBP, ID2, RB1CC1, GDF10, PRKG2, RAMAC, FOXC1, L3MBTL1, RPS6KA3, VIP, NOSIP, ADIPOQ, SH3BP2, SP2, SFTPA1, GH2, ZBTB16, RAPGEF3, MET, MAP3K1, EFNA2, KLF5, EIF3I, IKZF3, PDGFB, NUPR1, RAMP3, IL6ST, PDE4B, AKT1, EPHB1, AGT, ATF2, DRD1, ARHGEF28, DCLK1, UTS2, CAV1, STAT3, GNPTAB, RAB5B, HUNK, NSMCE3, TGFB1, SPINK7
